Paper: PMC12419023
Gene lists read by software from the paper's tables and supplementary files (Rummagene). Names were converted to human gene symbols, whatever the organism studied; row order is not kept.

Column: coneu-38-485.nxml-Table_2-Gene
Genes (10): SCN3A, SCN10A, TRPA1, SCN9A, SCN7A, SCN11A, HCN1, OPRM1, ANK2, TTR
